Paper: PMC8349485
Source: Rummagene, which extracts columns of genes from supplementary tables. Genes are given as human symbols even where the study used another organism, and not in the table's order.

Column: 12885_2021_Article_8629.nxml--Unnamed_0
Caption: those thirteen prognostic IRGs with the immune infiltration levels in CRC using TIMER (Table **1**)  Correlation of the thirteen prognostic IRGs with the levels of immune infiltration in CRCCorA2ML1READCALB2CD1BCOL22A1FCRL2HAND1GPX3IDO1LAMP5MAP2MMRN1NKAIN4VAX2
Genes (13): MAP2, COL22A1, MMRN1, A2ML1, NKAIN4, IDO1, FCRL2, HAND1, CALB2, CD1B, VAX2, LAMP5, GPX3
